Paper: PMC7596526
Gene lists read by software from the paper's tables and supplementary files (Rummagene). Names were converted to human gene symbols, whatever the organism studied; row order is not kept.

Column: BMRI2020-5178397.nxml--Gene_names
Caption: in the heat map. A detailed description of the coexpression genes is listed in **Table 1**  Correlation analysis between ORMDL1 and related genes in DLBCL by LinkedOmicsPearsonRBM6ELMOD3ANKRD13DC1orf63SFRS18STX16SUPT7LDCUN1D2POLA2SFRS17ATMC8SORBS1PPWD1
Genes (13): AKAP17A, ANKRD13D, DCUN1D2, ELMOD3, PNISR, POLA2, PPWD1, RBM6, RSRP1, SORBS1, STX16, SUPT7L, TMC8
